Paper: PMC10760422
Source: Rummagene, which extracts columns of genes from supplementary tables. Genes are given as human symbols even where the study used another organism, and not in the table's order.

Column: main.nxml--Gene
Caption: was performed as previously described.38 The primers used in this study are shown in **Table 3**  Primer Sequences for Quantitative Polymerase Chain ReactionGAPDHRHBV pgRNAHBV total RNAIRF1IRF2IRF3IRF4IRF5IRF6IRF7IRF8IRF9IFITM1IFITM2TRIM15TRIM40S100A9DEFB1VNN1CASP4DTX3LPARP9DDX20LCN2PLSCR1STINGLIL1R1MBL2Mouse β-actinMouse Ifitm1Mouse Il-15rα
Genes (25): CASP4 DDX20 DEFB1 DTX3L GAPDH IFITM1 IFITM2 IRF1 IRF2 IRF3 IRF4 IRF5 IRF6 IRF7 IRF8 IRF9 LCN2 MBL2 PARP9 PLSCR1 S100A9 STING1 TRIM15 TRIM40 VNN1
